Paper: PMC9219665
Gene lists read by software from the paper's tables and supplementary files (Rummagene). Names were converted to human gene symbols, whatever the organism studied; row order is not kept.

Column: biomedicines-10-01408.nxml--Target
Caption: For a clearer understanding, we have summarized these conclusions in the scheme below (**Table 3**)  A scheme of the relations between miRNAs and targets genes with an impact on cancer. Here are reported the only validated genes targeted by more than one miRNA. (*) Already present in GFD-responsive. In Red, the best candidates as markers of RCD2 trait. Up-arrows indicate an increase and down-arrows indicate a decrease of the miRNA in RCD2CPEB3FBXW7FZD6MYCNTET3TGFBR3TNRC6BACVR2BAGO4BTG1CEP135DR1ELK4FZD3ONECUT2RELARORASMARCA5TET2TRIM71
Genes (20): TET2, DR1, AGO4, CPEB3, MYCN, TGFBR3, FBXW7, ELK4, ACVR2B, RORA, FZD6, TNRC6B, FZD3, CEP135, TRIM71, SMARCA5, RELA, TET3, ONECUT2, BTG1
